Paper: PMC11478091
Source: Rummagene, which extracts columns of genes from supplementary tables. Genes are given as human symbols even where the study used another organism, and not in the table's order.

Column: xmed-v5-e55903.nxml-Table_1-Gene
Genes (13): ACTA2, COL3A1, FBN1, FOXE3, LOX, MFAP5, MYH11, MYLK, PRKG1, SMAD3, TGFB2, TGFBR1, TGFBR2
